Paper: PMC6195601
Source: Rummagene, which extracts columns of genes from supplementary tables. Genes are given as human symbols even where the study used another organism, and not in the table's order.

Column: 41598_2018_33779_MOESM2_ESM.xlsx-Table_S4-Unnamed_15
Caption: Supplementary Tables S1-S7
Genes (110): MPRIP, LSM5, GRINA, FGFR3, TGFA, PFKM, YKT6, BLM, FLCN, TACC3, ASB8, ITIH4, SPATC1, RGS10, SPATA2, MCF2L, MFHAS1, ITPRID1, HBP1, CNDP1, RPSA, PLEC, NT5M, GORASP1, STAB1, SEC14L5, RP9, COG5, PLCB1, TBC1D1, RNF114, BCAP29, GNL3, ERI1, ALDH1A2, FURIN, WDR97, FES, OSBPL2, PARP10, MMP24OS, COL2A1, DDX6, LY6E, SLC9A8, LAMA5, GRK5, PHLDB1, ITIH3, CCR8, SACK1C, EDEM2, RCCD1, CX3CR1, AVL9, CNDP2, MOB3A, GCC2, BAP1, MTG2, C8orf82, IZUMO4, AMH, ERGIC3, PRC1, SUPT3H, LIMS1, TMEM129, EFEMP1, MUSTN1, UNC45A, ZNF641, ZNF517, UQCC1, TREH, OXTR, RFT1, GLYCTK, EIF6, GDF5, BTBD2, PLEKHJ1, PLD6, CPNE1, PBRM1, NEK4, H1-7, GNG7, STIMATE, SFMBT1, MKNK2, DRC12, MYL7, CLDN23, DENND10, NT5DC2, DOT1L, AP3D1, CEP250, POC1A, SLC25A38, FAM53A, GSS, CDIP1, UQCC5, HDDC3, SF3A2, WDR82, PPM1M, SLBP

Column: 41598_2018_33779_MOESM2_ESM.xlsx-Table_S4-Unnamed_16
Caption: Supplementary Tables S1-S7
Genes (111): PARP10, ERI1, BTBD2, CDIP1, BLM, TACC3, GORASP1, WDR97, POC1A, ALDH1A2, IZUMO4, LIMS1, CEP250, MCF2L, DOT1L, FGFR3, FES, SACK1C, SUPT3H, COL2A1, BCAP29, PLEKHJ1, GRK5, NT5DC2, CNDP2, WDR82, MFHAS1, TBC1D1, TREH, GNG7, MTG2, RP9, CLDN23, CNDP1, UQCC5, DRC12, FLCN, GLYCTK, MKNK2, YKT6, AMH, SLBP, GCC2, HBP1, LAMA5, PLEC, MUSTN1, LSM5, H1-7, ASB8, RCCD1, ITIH4, RFT1, FURIN, TMEM129, ITPRID1, UNC45A, DDX6, EIF6, AP3D1, PPM1M, ERGIC3, ITIH3, EFEMP1, UQCC1, GRINA, MOB3A, NT5M, GSS, MYL7, CPNE1, RGS10, PFKM, LY6E, PRAG1, PRC1, COG5, SLC9A8, CCR8, SFMBT1, SF3A2, HDDC3, PLCB1, MMP24OS, SLC25A38, ZNF517, C8orf82, TGFA, SPATA2, CX3CR1, DENND10, AVL9, STAB1, PHLDB1, RPSA, GDF5, PLD6, NEK4, RNF114, PBRM1, ZNF641, OXTR, SPATC1, GNL3, BAP1, OSBPL2, FAM53A, MPRIP, EDEM2, SEC14L5, STIMATE

Column: 41598_2018_33779_MOESM2_ESM.xlsx-Table_S5-Unnamed_8
Caption: Supplementary Tables S1-S7
Genes (1370): GPR153, EVL, DAD1, FBXO21, CCNYL1, WWP2, NLRP3, SEC24D, FAM177A1, KCNA2, ARID3A, KLHL11, ARIH2, AKIRIN1, SPHK1, CDK2AP1, CSGALNACT1, ANKRD40, PNPLA7, ATOX1, CNGA4, QRSL1, UQCC5, CCDC12, ARHGEF12, SHISA4, FLAD1, EGFR, NFIL3, CBLB, GPR176, SLC38A1, MICALL1, PYGO2, SPIRE2, BCL6B, CCDC134, CAPN15, RADIL, RBM25, C5orf15, GYPC, C1orf35, DDB2, PFKFB3, CNOT8, CERS1, LARP1, BORCS7, AGAP1, TMEM184B, P3H1, ANKFY1, VWA2, UBR2, RBM19, MRM3, NUDT1, CDC50B, PCGF6, UNC93B1, PARVB, TTYH3, NIPAL4, EEF1A2, NEXN, PSCA, RRP1, BAIAP2L2, ATG7, CCDC149, MVK, PRCD, LMOD1, BCAR3, CCDC136, CTNNBIP1, JUP, EFNA3, MEGF6, PREX1, EDRF1, FBLL1, IP6K2, TRIM59, CUL5, DFFB, GPAT4, REEP6, SLC37A3, KLHL36, KDM4B, TLR10, CAPZB, PPCDC, WNT10B, AKR1E2, GSTP1, RELT, CGNL1, KIAA0753, LAMC2, CPXM1, QDPR, LDB3, NEMP1, CLINT1, RUFY1, SHISA3, ALG12, GSC, FGFR2, LMAN2L, RNF157, PRPF19, PTGFR, DTWD1, ZNF709, VDAC1, CDC34, B3GNT4, COX19, TECPR1, EXOSC7, SMARCE1, MFSD11, CYB561D1, NPAS2, SDC1, DDX54, OASL, SEMA4A, CENPM, RPL26L1, NBL1, ASAP1, FNTB, SYK, ACTR1A, UBE2H, SH2D7, TLCD5, USF2, DMAP1, VIPAS39, TBC1D16, BEND6, IQCB1, PPIF, CDC123, ZFYVE28, RPS6KA2, ARNT2, UBE4B, BCAT1, CYP1B1, WDFY4, CTSB, PITPNC1, PSMA6, GUK1, NUDT3, TEKT1, ERCC6, PIK3CD, RARS1, MEAK7, MTHFR, JRK, CPNE7, PSTPIP1, EHD3, CFAP20DC, COL23A1, R3HDM4, PPM1M, FNBP1L, PRICKLE2, P4HTM, LRRC27, ZNF577, LAMTOR5, LURAP1, ZCCHC14, STAM2, OTUB1, PARK7, RMDN2, ZC3HC1, DKK3, VGLL4, PPP1R14C, PRR11, EIF4E1B, CCDC40, RASAL2, NYAP1, OTULINL, CELF5, KDM2A, MRFAP1L1, CHST12, CEP104, SOBP, H2AC25, MAST1, CEP70, MMAB, MINDY4, UBE2O, TSPAN2, GRK5, ZNF408, R3HCC1, ADAMTS14, DNAAF5, SLMAP, HTRA1, LHPP, POFUT4, C4orf46, NBEAL2, PALM, LRP1, SLC1A2, ZDHHC14, RBPJ, CCDC30, MTNAP1, RCCD1, RAB11FIP4, IP6K1, YWHAZ, TSC22D1, RAB11FIP5, ASCC3, RFT1, PHGDH, NICN1, RAP1GAP, RBM17, SEPSECS, ACKR3, EME1, ZFP36L2, ZNF608, PCBD1, RPS10, TMEM158, KANSL2, YPEL2, CCKBR, TMX1, SPINK2, TK2, ABCB9, GEM, PMM1, RNF34, SLC25A37, ARHGAP8, HIP1, DIRAS1, INAFM1, H6PD, TLR1, RPTOR, DNAH10, ATP6V0E2, NT5DC2, DRC3, GALNT12, AMZ1, HTRA3, FBXO27, SPDL1, C11orf86, KMT5A, UBAC1, FHAD1, ARL8A, FBXL18, MTPAP, ILK, CLIP1, YPEL5, RDH14, IPO9, CPVL, YWHAQ, ANKRD65, TMEM259, CALHM2, RAVER2, ACAT1, DNAJB6, TKT, ATP5MJ, STK32C, SCARB1, MRPL43, TFRC, ZNF649, TGFBI, PEAK1, GPR27, BMP7, TTC7B, MKNK1, SLC41A1, SMKR1, IDH3A, COA4, IL34, PHF7, ZNF615, SCN8A, NGF, DNAJC1, COL4A2, ANKS3, RPL10A, PRR13, SEC16A, HAUS5, ROBO3, MAP3K2, ENTR1, APEH, FAXDC2, CCDC86, KDELR3, RBM7, ARHGEF7, HDGFL2, SOX9, KLHDC8B, GTF3C1, ASPSCR1, HAUS3, RNF141, PTPRJ, GIPC2, LONP1, CDC6, TARS1, IBA57, EXOSC6, IQCE, WLS, CALU, EME2, TRMT44, EIF3B, WNT3A, BTC, MFHAS1, NEIL1, SMC4, CALR, CHST10, PPP1R12B, TWIST2, AUH, TMEM121, ZNF77, PWWP2B, ODAD1, FBXW9, RARRES1, TELO2, PCYT1A, BICRAL, ATP5MK, JMJD7, HTR5A, TRIM8, LBH, PXDN, HMG20A, SLC60A2, TBC1D22A, SLC2A4RG, HIVEP2, CRIP1, PTH1R, PPID, ARL6IP4, UACA, SMIM1, CSTPP1, PPP4R3A, TUBB3, CHST3, AGPAT3, RHPN2, ARFGAP3, PGAM5, LARS2, PHYKPL, CFAP184, DDX17, ZNF473, SH3TC2, BRAT1, DEF8, CAMLG, TMEM8B, MRTFA, GPR132, SLC12A8, RAB20, PGBD3, MGRN1, COG4, RPS14, SECISBP2L, CAMKK2, EXD2, AGPAT2, WIPF1, TXNRD3, PHF10, MIB2, MYL5, GCC2, C5orf52, GUCA1A, BLTP3A, ZMIZ1, WRNIP1, SPCS1, TPPP, CRAMP1, UBAC2, UBTD2, JPH3, PIMREG, ELL2, FAHD1, EXD3, PPIH, BTF3, MTRFR, ANKLE2, ERCC3, SPC24, CYTH2, DALRD3, GLYCTK, NACC1, AZIN1, COL8A1, OTULIN, RTN4IP1, PALD1, SPECC1, ZYX, FZD10, STK10, CHCHD1, ATG101, PODXL, ITGB5, SLC34A3, SNAPC4, SLC51A, CSTB, SLC22A4, ARAP1, CES2, STMND1, INHBB, GNL2, CDT1, CLBA1, ZFAND2A, EIF4A1, PSMD6, SDC3, RIOK1, SCNN1A, IFT140, HS1BP3, ZNF175, DESI2, SLC7A9, TINCR, PSMG3, ACO2, TTLL1, GNA12, AARS1, PLCH2, DYNLT2B, PRSS27, BRI3, DDX51, DGKQ, ZNF350, NFKBIA, UBR4, FN3K, MED8, BLOC1S4, POGLUT3, LIME1, FAM219B, CHURC1, SERP2, FOXM1, EIF5, KLHL8, CYSTM1, PRDM11, SNX29, MAP3K1, UROS, HSD11B2, SPATS2, ARHGEF16, GNG2, KPNA4, TMED8, QSOX1, KCNC4, WDR27, DCHS1, FAM168A, LYPD1, ZCCHC24, KNDC1, MRPL55, RAB40B, C2orf72, CACNB3, MARK3, PLAAT5, GTF2E2, MEAF6, ABHD18, GRPEL1, CPZ, LRRC47, TEF, HES1, LRRC66, KNTC1, ELOVL5, INPP5E, TSC22D4, SNX8, NOL11, COL4A1, ACYP2, MRTO4, EAF2, GOLPH3, QRICH2, PTRHD1, SNX9, DBNDD1, TOM1L2, ZNF282, CLEC11A, CRCP, INSR, PEMT, TJP2, RFLNA, RRP36, SLC38A10, EPHA2, CMSS1, PLEKHA1, GTPBP4, ATG9B, NEK4, KSR1, SLC15A3, RAP1A, MEPCE, PRKAR1B, ACOT11, AKNAD1, EPHA1, DIDO1, PRKCZ, SLC13A5, RNASEH2B, NOA1, CCDC127, FAAP24, FAM131B, EFNA1, EDC3, TMEM160, BOK, FSTL3, MCFD2, NUCKS1, ITPRIPL1, ARHGAP1, DDAH1, HTT, PEX11G, OAS2, VIPR2, ABCC11, CHKA, HYI, PFDN1, ZFHX3, CHMP4C, RNASEH2A, SIN3A, LMBR1L, SPACA4, RFWD3, OPN1SW, IWS1, RHNO1, VAC14, PSMG4, CHMP6, RAB29, PDCD5, NOC4L, NFAT5, CRELD2, MFSD1, GDPD5, KCNAB2, PLA2G4B, JCAD, CSNK2A2, ZNF432, IHO1, SPATA2L, NEK6, HNRNPH1, ATP11A, BCL2L11, ILRUN, DPYSL5, EXOC7, RABL6, TMEM204, NFIX, KHK, HSPH1, SYCE2, CYP17A1, SCPEP1, SMOC1, MSX2, TGFBR2, GPATCH1, CEP89, PCBP3, KANK2, RASIP1, C6orf120, FCSK, RSAD1, CHMP3, CIB2, LBX2, TULP3, CFAP263, LOXL1, SLC22A5, NDUFAF1, USP48, SLC2A9, CCDC92, COA8, TCTA, CCN1, KLHL26, ESRRA, UBALD2, AS3MT, LYNX1, ZBTB46, STK24, RSPO1, C1orf174, KCTD10, VRK3, ZNF268, TACC3, DNTTIP2, LONP2, TADA2B, SLC16A13, SV2C, SF3B3, NUDCD3, SHANK2, ZCWPW1, MAD1L1, GMEB2, IDUA, POC5, SPHK2, SPINDOC, TMEM51, AJAP1, TMEM106C, CHCHD6, CBFA2T3, JMJD8, DRC2, BCCIP, SPATA33, ETV2, TNIP2, KDELR1, FBXO31, CALM1, SCUBE3, JAK1, RANGAP1, RHPN1, EIF3A, IGSF9, PTGFRN, ZNF697, STARD13, IL1R1, ZNF783, CHLSN, D2HGDH, SEC22C, DIPK1B, TBCC, ELFN1, TERT, KCNN3, FZD5, CAMK1D, EFHD2, WHRN, ETV6, TMEM150C, AP3M1, GNA15, BEAN1, ZNF436, MLPH, CNNM2, VAMP1, NACC2, MLF1, SYNPO2, AK5, LMF1, HPCAL1, PAPSS2, PDZD7, PSEN2, SNX13, TBC1D14, STAT6, ANKS6, HACD2, BAIAP2L1, VDAC2, CRISPLD2, PITPNM3, DCUN1D4, RHOA, SEC16B, OGFOD2, B3GLCT, FAAP20, WBP1L, STXBP3, LZIC, ARMH3, NAP1L1, CAMK2G, GLG1, SHC1, PC, PPP2R3C, BNIP3, GPX1, CHMP1A, DRG2, NUDT14, MTA3, SLC45A1, TMEM175, NUDT5, XAF1, RAET1L, RGS10, CCN4, SLC66A1, EFCAB14, MAG, SLC35A1, STMN3, PRDM15, IDI1, SHANK1, SYNGR2, VPS16, PITRM1, WASF1, TNS1, WDR18, TEDC1, DAG1, ANKH, IL17RD, RPL7L1, SKA2, ANKRD11, WDR37, SVBP, SNORC, NPR3, SFMBT1, RAD50, AMN, FOXN4, KDM7A, CAMSAP1, CFAP45, ATXN7, TMEM129, SPG7, ADAMTS2, MRPL41, TLR6, UBC, SPARC, SYDE2, ZNF425, THG1L, ITM2C, HBS1L, FNDC10, CHFR, RASD2, PAXIP1, SELENON, TMEM61, MTURN, EML1, PIGG, P2RX5, BANP, DIP2C, METTL21A, KLHL25, RBP1, CCDC24, WDR6, SATB2, SOX8, SSU72, ZNF76, STAB1, ENTPD4, AKNA, ZBTB5, RPL36, CCDC88C, PMM2, TACR2, PITPNM2, GALK2, HOMER3, RAPGEF6, AFF3, ST6GALNAC2, ATXN7L2, TXNDC5, HES2, HELZ, FBXO39, WDR82, TUBA1A, ZNF410, AACS, HAGH, GALNT11, P2RX4, PMVK, INTS11, SLC17A9, KCTD5, GAA, MRPL18, RIOK2, B9D1, ETS1, CDC42BPA, GEMIN5, CARHSP1, TMEM44, POLK, CLCC1, CKS1B, APRT, CTBP1, TBXAS1, KIAA0232, SNX6, DPP7, PRPF38B, NGEF, BLM, GPC6, PI4K2B, TXNDC15, MAEA, EMC1, MAN2B2, DAPK2, CUL7, ZNF616, SLC9A4, RITA1, RALGPS2, CHN2, LRRC36, ADAM15, MRPS10, PRDM16, SLC16A11, MADD, FZD8, PSMA5, SERAC1, RNF208, NCOA1, PCGF3, TPP1, LCLAT1, MRPL20, ATP5MC2, TEX261, ZBTB42, FLYWCH1, IMP4, UBA52, ILDR1, ATG3, GAK, RPL13, ADARB2, HS3ST3B1, GASK1B, NDUFS5, FANCA, POLR3H, TTC4, TPGS1, FAM8A1, MPHOSPH9, CEP170B, SNU13, RGS19, GABARAP, CCSER2, ZNF613, HELZ2, UCP2, STYXL1, SGCB, TMEM9B, ACP2, PDXK, DCAF5, LTAP1, PPP2R5C, MICOS13, NPHP4, RNASEK, SLC9D1, PKDCC, LANCL2, ZNHIT6, SMOC2, COL6A1, GNL3, EIF4EBP1, CSNK1E, EVC, CTNS, ARL3, PAK4, SYPL2, UNC45A, AHR, DST, VOPP1, NID2, CSNK1D, CYFIP2, NCKIPSD, RAE1, SPTBN5, LIMD1, ATAD3B, FAM53A, CDYL2, KLHDC4, MXD4, MYCBPAP, HAAO, ZNF496, CYP27C1, PICK1, AKIRIN2, CACNA1C, GNA11, TCERG1L, FGF22, CYB5D2, RTEL1, RNF213, ADRA2B, VCL, GSTZ1, ZNF678, NDUFAF8, KLK15, GMPPB, TBC1D15, EHD4, CCDC71, EGFL7, GFM1, IGSF5, NRP2, SLC35F6, SHPK, FDFT1, NANOS1, CDHR1, SPATA18, ACOT2, PRORP, EPN2, APPL2, HNRNPA1, PEX39, ARL16, FLI1, ZBTB7B, ANAPC10, NAB2, MYO15A, SH3PXD2B, ITIH5, EEF1AKMT2, PDSS2, OPRL1, AFF1, TBCD, PACC1, NTM, ARHGAP42, UBE3B, GJB2, RNPEP, LGI2, PDK2, C1orf50, ETFDH, EIF4E3, CERT1, NTN1, TM2D3, PAMR1, PUM2, PITX1, APIP, SAT2, ZC3H4, GALNS, EFCAB6, TMEM18, RNF123, PFKP, EVC2, TSPAN13, RB1, SFXN5, ZNF605, SPRY4, MAPRE3, PDE2A, SYT13, PDE6B, EPAS1, PRKCD, NUDT16L1, TRMT1, MICU1, GAR1, ZZEF1, STX10, EEPD1, AKR7A3, GOLGB1, RAB22A, RBM38, SH3BP2, ENPP3, ESPN, LAMC1, ZMYND12, PTGR2, WDR11, BAG5, DOK7, VPS9D1, SPACDR, TAX1BP3, MDH2, GET3, EXOC3, ATG16L2, H2BC26, F10, SNX18, CCDC80, SDK2, DNAH17, PDCD11, WAPL, SVIL, PBRM1, PSRC1, PLA2G12A, MED23, MTERF4, PRPSAP1, ZNF398, ZNF212, STIMATE, ACACB, PLEKHG6, ZDHHC3, DRC4, GALNT18, NEURL1B, ADCY6, SWAP70, VAV2, SCNN1D, ATP2B4, SGPL1, GSTA4, POR, SLC9A8, ODC1, ARHGEF17, DNAAF8, PTEN, NPDC1, DCXR, SUFU, SYNJ2, SLC26A1, AFAP1L2, MRM2, CFAP74, RARS2, SMAD5, AKT1, CHST15, AGAP3, AMIGO1, ACCS, FNIP2, PM20D1, MAP1LC3B, ANXA6, TAF5, ZNF10, FKBP10, THEM6, AKR7A2, LXN, PDHX, ARHGAP22, SAE1, GNAI3, DOCK6, RRM1, LRRC75A, PRAG1, PSMD12, FAM193B, SCMH1, RBP7, NKX3-1, ISG20, MED16, SPATA32, BBC3, NUP62, SLC4A7, ALCAM, CCDC13, ZNF500, F7, DENND5B, SYT12, SNED1, FYCO1, ZEB1, SEC24C, ZDHHC7, KIAA0319, IGSF8, RHBDD3, TLE5, TDRP, GGH, TSPYL5, SMAD3, PPP2R5A, PDCL3, ARID5B, KLF11, POLN, STAG3, SPOCK2, ATP6V1C2, TMEM132B, FAM227B, SMG8, DISP1, BRD9, KCNA3, GINS2, TUB, C11orf24, MYOZ1, ZNF84, UBAP1L, OBSCN, INO80B, TRPV2, SOCS3, VPS53, KCNS3, TTPA, IER2, LYN, ITPKB, GRHPR, NXPH4, CBARP, LIMS1, UBXN6, TXNDC17, NBPF3, GOLGA3, ANK1, PPP1R9B, ITGA3, ACOX3, ZNF614, DEF6, YIPF1, PHLDA3, TMBIM1, RAB6B, ALKBH5, HEG1, RPAP1, REV3L, MOB3C, RAB6A, P4HA2, FOXP1, HAP1, FAM167A, DCBLD2, HES6, DESI1, BMPER, NTF3, RHBDD2, AP1B1, TTC7A, FOXK2, LRP4, RHOB, PRC1, SP1, NISCH, PTK6, PASK, ZSWIM8, CD81, DCAKD, IFFO2, ADAM19, MRPL27, CRHR2, QRICH1, PRPH2, RBM6, LPCAT1, SORT1, KLC4, FHIP1B, CHN1, GMNN, USP33, ANK3, CACNB4, STXBP5, MATN3, LINGO1, TRIP13, GPR155, ABLIM3, TRIM4, RAB15, IL6ST, ASCC1, DENND10, PCED1A, ATP6V0D1, GLTP, ANKDD1B, ZNF438, RGS12, RET, FN3KRP, ERI1, MYLK, IL36R, ZNF664, TMEM147, NSD2, NEURL1, SCAP, KLK3, HIGD1A, KLF3, DLX4, MFSD12, SLBP, BAIAP2, STK11, TLE2, NME4, ABCB8, NDOR1, SH3RF3, MAN1A2, CDK10, CRMP1, PLXNA1, FLYWCH2, CENPA, STIM1

Column: 41598_2018_33779_MOESM2_ESM.xlsx-Table_S5-Unnamed_9
Caption: Supplementary Tables S1-S7
Genes (1368): PRDM11, NEURL1B, VAMP1, KANK2, KHK, SHANK1, SPCS1, ZNF500, SYCE2, ESPN, MAN2B2, CIB2, KCNA2, TEF, RNF213, TTYH3, LMAN2L, C5orf52, GAK, SEMA4A, DMAP1, RPS10, IL1R1, ANKLE2, TBCC, COA4, CYP1B1, SLC13A5, GALNT11, RGS19, CPXM1, INHBB, MRTO4, DNAAF5, NRP2, MRPL27, SLC2A9, MTHFR, RAD50, SLC60A2, MED23, TTC7B, YWHAQ, PTGFRN, IQCE, DGKQ, TUB, TBXAS1, AUH, COL6A1, UNC45A, RSPO1, ZC3H4, SEPSECS, MTURN, PTPRJ, LYN, SPATA2L, CCDC88C, TMBIM1, CDK2AP1, DTWD1, PEAK1, PLEKHA1, MRM2, TPPP, TM2D3, ZNF268, CYSTM1, AMZ1, CHN1, FOXP1, SCNN1A, CCDC80, RBP7, PFKFB3, RAPGEF6, ITIH5, USF2, ABHD18, DCXR, DIRAS1, SCMH1, HELZ, RB1, ATG101, DRC4, GRPEL1, ARAP1, SHISA4, CLINT1, FAM219B, CPVL, NME4, PBRM1, HAUS3, PRDM16, NEK4, PHYKPL, SAT2, OTUB1, STARD13, PNPLA7, SPG7, RSAD1, LARS2, SWAP70, CERS1, HYI, ACACB, PASK, CBARP, FBXO39, BLOC1S4, BNIP3, CRHR2, FAM177A1, MAP3K1, IGSF8, DRC3, MFSD11, PXDN, CTNS, RBPJ, TPGS1, DAPK2, TCTA, CDK10, HIP1, VPS16, PTK6, RAB20, EGFR, GUCA1A, FHIP1B, C11orf86, TLE5, GSTP1, UBE2H, ITGB5, KCNAB2, MRPS10, RFT1, TRIM4, HELZ2, NPDC1, RIOK2, SKA2, ANK1, RADIL, DAG1, TXNDC17, RNF123, IWS1, RARS1, ELOVL5, SLC16A13, EFNA4-EFNA3, KDM4B, TMEM44, TERT, GALK2, MSX2, YIPF1, LONP2, PITRM1, BMPER, NUDT5, SNX18, MATN3, ZMIZ1, R3HCC1, MAST1, KDM2A, DNAJC1, VDAC1, GOLGA3, CNGA4, TOM1L2, SPACA4, KIAA0232, PSTPIP1, SLC22A4, PRSS27, ZNF616, NDOR1, PTRHD1, PITPNC1, FN3K, SLC1A2, EPHA1, CEP70, NFIX, CHST10, PEX11G, KCNA3, CDC50B, SOCS3, KCTD5, COG4, HES6, TAF5, BICRAL, TDRP, LRRC66, FOXM1, TLR10, ALKBH5, PYGO2, DCBLD2, ADAMTS14, EHD4, TK2, RAP1GAP, AHR, GSTA4, BRD9, LCLAT1, DCUN1D4, RHPN1, RRM1, PEX39, BLTP3A, DESI1, ZNF605, FDFT1, MEAK7, NACC1, LHPP, ACAT1, IQCB1, NIPAL4, H2AC25, SSU72, LZIC, TARS1, ZNF613, NUDT3, SHPK, ZNF212, PITPNM2, CCDC86, GRK5, CENPM, GASK1B, TRMT44, PRORP, KMT5A, APIP, TMX1, PSEN2, ANKRD65, BAIAP2L1, TRMT1, WWP2, GEMIN5, DCAKD, HSPH1, CRCP, SPATA32, ZYX, BCAR3, PWWP2B, NFAT5, LRP1, SPHK2, POR, MYLK, MYCBPAP, GPATCH1, NGEF, MAN1A2, RRP36, RAE1, LONP1, NPHP4, STAG3, R3HDM4, LDB3, CLEC11A, PPP2R5A, ABCC11, ZNF577, SLC9D1, BLM, NID2, DIP2C, MPHOSPH9, SPIRE2, ARMH3, UBE2O, EPN2, TTLL1, GTF3C1, PDZD7, QRICH2, SMOC2, ZMYND12, KIAA0753, ACOT2, SV2C, TNIP2, SLC35F6, SOX8, INPP5E, COL23A1, PDE2A, HNRNPA1, SYK, HAUS5, NDUFAF1, ZCWPW1, NDUFS5, DESI2, ANAPC10, COX19, IER2, CAMSAP1, MYL5, ANKS6, WDR6, CDHR1, ETFDH, RAB29, PALD1, EHD3, QDPR, EFCAB6, HIVEP2, SUFU, TRIM59, PKDCC, SHANK2, CYB5D2, GOLPH3, RPS14, UBAC2, CERT1, PSMD6, CHCHD6, GPX1, EXOSC7, ZNF608, HTR5A, RTEL1, TBC1D15, KLHDC4, UBR4, CYB561D1, CHMP6, FN3KRP, ZNF398, IGSF5, JRK, TMEM61, ADARB2, CAMLG, CCDC30, PDSS2, RAP1A, LARP1, ZSWIM8, STK11, APEH, CCDC134, PDK2, IP6K2, PCBD1, PHGDH, TMEM106C, STXBP5, NFIL3, MARK3, PRKAR1B, STX10, POC5, PODXL, SGCB, TTPA, C1orf50, PLXNA1, EML1, KDELR1, UBALD2, EIF5, GET3, MYOZ1, RABL6, SNX29, UBR2, KCTD10, OGFOD2, PDXK, GRHPR, GTF2E2, EDC3, GCC2, PAK4, CSGALNACT1, FZD8, MVK, CELF5, EIF4EBP1, ZDHHC14, WDR37, EME1, PICK1, AJAP1, HACD2, CFAP184, SOX9, C1orf35, VDAC2, ZZEF1, RTN4IP1, HIGD1A, TMEM8B, TACC3, YPEL5, ZC3HC1, KANSL2, ATP5MC2, PAPSS2, SH2D7, WNT10B, POLR3H, RHNO1, DENND10, FKBP10, IBA57, TMEM51, WDR18, TTC7A, WDR27, ODC1, ACP2, POGLUT3, PLEKHG6, CLIP1, TMED8, ADAM15, TNS1, EIF3A, LAMC2, RNASEK, ALG12, UACA, EXD2, KLHL8, ZNF436, SLC34A3, BOK, OPN1SW, CSNK1D, HDGFL2, ARID3A, SCNN1D, SEC22C, RNF34, ARIH2, B3GLCT, SPATA33, TACR2, JPT2, PARVB, RPL7L1, MED16, FNTB, SPATA18, GOLGB1, SLC25A37, LIMD1, RNF157, CACNA1C, HAGH, MTPAP, SCARB1, SDK2, ZFAND2A, SH3RF3, NUDT16L1, UBA52, C5orf15, ZNHIT6, SLC41A1, CBFA2T3, OASL, MAEA, EFNA1, OPRL1, P3H1, FGF22, RPL26L1, BRAT1, PHF10, MRPL41, SGPL1, CPNE7, CD81, RNF141, IP6K1, USP48, LBH, DIDO1, MED8, PAXIP1, CAMKK2, STYXL1, CKS1B, CEP89, WNT3A, WIPF1, TADA2B, AKR1E2, PRKCZ, MXD4, TSC22D4, CFAP263, EMC1, WLS, GEM, PPP1R12B, P2RX5, ILK, FAHD1, KLHDC8B, GINS2, ELFN1, NICN1, SLMAP, INAFM1, IDI1, ANKDD1B, NUDCD3, FHAD1, STAM2, MTNAP1, ARHGEF7, LINGO1, DOK7, DAD1, WDR82, HTRA1, PMM1, AMN, RAET1L, WBP1L, SPACDR, MFSD1, ARHGAP8, PRPH2, ATAD3B, RNASEH2B, UBXN6, FNBP1L, TRPV2, CEP104, EIF3B, SLC2A4RG, PM20D1, ISG20, HPCAL1, ITPKB, SELENON, FOXN4, HMG20A, NEMP1, CALM1, ANXA6, TEKT1, ZNF350, ATP11A, SLC16A11, PTGR2, ST6GALNAC2, SNX6, DDB2, DST, JMJD8, LAMTOR5, SHC1, CLCC1, RPS6KA2, KLHL36, LAMC1, ZBTB5, CHLSN, INO80B, ATG3, SFMBT1, NT5DC2, C1orf174, AGPAT3, MCFD2, ILDR1, GGH, CRISPLD2, ABCB9, NGF, ARL8A, P2RX4, TPP1, CCDC13, IL34, WASF1, MDH2, SLBP, PMM2, CPZ, SNAPC4, FBXO21, RAB40B, GFM1, PDHX, ELL2, PRR13, CCDC127, ACCS, STK24, CDC123, ADCY6, DEF8, REEP6, POLN, ETV2, IDH3A, ACO2, CCDC71, VWA2, MAG, ZNF438, STIM1, LBX2, SYPL2, ACOT11, ATP5MK, ERI1, CDC42BPA, MTERF4, SNX9, LIMS1, SCUBE3, GAR1, IFT140, CHST12, STK10, NSD2, EIF4A1, DLX4, PGAM5, SPRY4, HTRA3, NYAP1, B9D1, JUP, C2orf72, AFF3, NOC4L, BEAN1, THEM6, AP3M1, RASIP1, ZNF614, SEC16B, PPID, AARS1, DBNDD1, GPR176, CHKA, ARHGEF12, MTA3, SEC24C, QRSL1, LTAP1, CRMP1, CRELD2, SMIM1, DCAF5, GMPPB, KSR1, ATXN7L2, ARFGAP3, ACKR3, SAE1, DKK3, VIPR2, SCN8A, TXNDC15, SMARCE1, EME2, PPM1M, DDX51, KLC4, YPEL2, PRICKLE2, SATB2, SLC4A7, NTM, ZBTB46, TMEM18, PSMA6, GABARAP, GALNT12, SERP2, ETS1, GSTZ1, ZNF615, FLAD1, VIPAS39, KLHL26, DYNLT2B, SYDE2, SLC51A, COL8A1, APPL2, PRR11, PC, RMDN2, EXD3, AKT1, QSOX1, SMC4, SIN3A, CHST3, PPCDC, HBS1L, AKR7A2, ACOX3, EEPD1, ENTR1, ARL6IP4, PHF7, IDUA, THG1L, SMKR1, PSCA, GDPD5, RFWD3, DDX54, POLK, SPARC, UROS, SECISBP2L, ZNF697, CALU, NEXN, PPIH, GLG1, OTULIN, GAA, P4HTM, GPR155, EEF1AKMT2, GNA11, ARHGEF17, RPAP1, LPCAT1, STXBP3, RHBDD2, LYNX1, TBC1D14, REV3L, PRKCD, ABCB8, LRRC36, ITM2C, HS3ST3B1, CHFR, SNX13, TXNRD3, AKIRIN2, MADD, AKNAD1, GNAI3, RAB22A, ZNF425, EFNA3, ATP5MJ, PDE6B, PITPNM3, LMF1, NLRP3, EDRF1, BTF3, PITX1, NUDT14, GALNT18, CCDC92, RAB6A, CAMK1D, FAAP20, NFKBIA, SLC35A1, SVBP, RALGPS2, PTGFR, KCNC4, PPP1R14C, HS1BP3, ANK3, TBC1D16, ASCC1, CHURC1, PEMT, COL4A2, IGSF9, RASAL2, NOA1, AKR7A3, PIK3CD, EFHD2, TMEM132B, RAB11FIP5, DDX17, UQCC5, RAB15, GARS1, ASPSCR1, FAM168A, TBC1D22A, BAIAP2L2, GNL2, STAB1, TFRC, CNOT8, TMEM204, RPL13, MAD1L1, ZNF783, CYFIP2, NKX3-1, PPP2R3C, NXPH4, ABLIM3, LMBR1L, SPINK2, SMAD3, NTF3, ANKRD40, FZD10, TMEM160, NOL11, BEND6, PPP1R9B, SNED1, BCL6B, FZD5, TSC22D1, KLF3, CCDC149, TBCD, MYO15A, RAVER2, CCDC24, MEAF6, BBC3, TMEM121, SMAD5, SLC12A8, FSTL3, CRIP1, IPO9, EXOSC6, CALHM2, TEX261, TLR6, DRC2, MIB2, BMP7, MRPL55, PCGF6, LANCL2, AFAP1L2, PCYT1A, NCKIPSD, ERCC3, ADAMTS2, ZCCHC14, BANP, JAK1, NACC2, GLYCTK, SDC3, SDC1, NISCH, HTT, SPHK1, ROBO3, MFSD12, WDR11, ANKRD11, TSPAN13, CFAP74, SOBP, EIF4E3, LURAP1, ALCAM, GNA15, DISP1, ZCCHC24, ERCC6, SPINDOC, RHBDD3, ZFP36L2, FBXO31, LMOD1, FLYWCH2, LIME1, WRNIP1, STIMATE, MRPL43, CACNB3, ZNF10, FBXW9, KLF11, PPP4R3A, PDCD5, PSMG3, PTH1R, DNAAF8, CACNB4, NAP1L1, CEP170B, TLR1, IHO1, MFHAS1, ZNF664, ARHGAP1, CGNL1, C4orf46, RIOK1, SVIL, UBE3B, EXOC7, EEF1A2, CFAP99, PDCL3, B3GNT4, TMEM184B, VPS9D1, ARID5B, MRPL20, UNC93B1, ITGA3, BRI3, SLC9A8, OBSCN, MAP1LC3B, ATG16L2, PHLDA3, LYPD1, KPNA4, TMEM9B, RELT, RHPN2, PI4K2B, CCDC40, ZEB1, ZNF410, ATOX1, ETV6, AKIRIN1, MOB3C, GPR153, RGS10, SPDL1, TMEM129, IL36R, SPTBN5, CSNK1E, GIPC2, CALR, KCNN3, ZBTB42, C11orf24, FNDC10, CHST15, RET, TAX1BP3, SLC15A3, AP1B1, MLPH, AS3MT, PRPF19, AFF1, ILRUN, ACYP2, MEPCE, RBM6, INTS11, SMOC1, CCN4, TMEM259, JPH3, LRRC47, RAB6B, SYNGR2, WAPL, SLC7A9, CHCHD1, VCL, LOXL1, PRC1, AACS, SLC66A1, GPR132, CYTH2, CDC34, FBXO27, PCBP3, ZNF496, OTULINL, STK32C, KLK3, AZIN1, ADAM19, RARRES1, TELO2, PLCH2, RBM25, EAF2, CRAMP1, APRT, UBC, WDFY4, CDT1, ENPP3, TEDC1, CCN1, IL6ST, UBAP1L, ANKH, PALM, TRIM8, DENND5B, CAPN15, PIGG, CYP27C1, GMEB2, METTL21A, PFKP, FAAP24, ZFHX3, PCGF3, RBM38, CAPZB, SLC38A1, PRCD, AMIGO1, GMNN, CTBP1, VPS53, PLAAT5, NBPF3, TMEM147, TJP2, CYP17A1, HAP1, MTRFR, ZNF84, EPAS1, DPYSL5, PPIF, XAF1, SYNJ2, CFAP45, PSRC1, SNX8, ASCC3, SPECC1, STAT6, TMEM158, ARHGEF16, INSR, RCCD1, SEC24D, SH3TC2, MAPRE3, RGS12, NUCKS1, SCAP, NUDT1, RARS2, FBLL1, CNNM2, RRP1, BCL2L11, MLF1, RPL10A, RBP1, NDUFAF8, ENTPD4, CCNYL1, SH3PXD2B, TMEM150C, RNF208, GJB2, TTC4, FBXL18, SPOCK2, ATXN7, CHMP3, USP33, KIAA0319, ATP6V0E2, LGI2, DEF6, TKT, ZNF432, KLHL11, RNPEP, EFCAB14, ATP6V0D1, PREX1, PUM2, RANGAP1, SLC9A4, ZNF282, MKNK1, TUBA1A, ASAP1, MGRN1, TLCD5, EIF4E1B, GPC6, GNG2, DALRD3, C6orf120, FYCO1, HSD11B2, ZNF678, STMND1, SEC16A, COA8, GPAT4, ARL3, ZNF175, RASD2, EVC, ZNF408, AGPAT2, VOPP1, SNORC, SP1, HAAO, PDCD11, GALNS, PLA2G12A, SMG8, ZDHHC3, PARK7, SH3BP2, SLC26A1, BAIAP2, FAM8A1, RUFY1, NCOA1, DDAH1, RNASEH2A, ANKFY1, OAS2, CBLB, SYT12, NAB2, ZNF76, ITPRIPL1, EVC2, FAM53A, AK5, MRTFA, FCSK, MRPL18, SLC22A5, AGAP3, NPR3, FAXDC2, GNL3, BCAT1, GSC, RBM17, JCAD, MINDY4, ATG7, IFFO2, ATP2B4, CTNNBIP1, TLE2, F10, CCSER2, UBTD2, CCDC12, CUL7, HES2, PRPF38B, COL4A1, CCDC136, RBM7, BORCS7, RPL36, NTN1, CLBA1, VAV2, SLC38A10, DPP7, RITA1, CSNK2A2, RAB11FIP4, PRDM15, CUL5, CHMP1A, KNTC1, MMAB, TMEM175, MRFAP1L1, MAP3K2, CSTB, HNRNPH1, F7, NBEAL2, POFUT4, DNAH10, SHISA3, HOMER3, NANOS1, PAMR1, NEURL1, CCKBR, TECPR1, TINCR, YWHAZ, FGFR2, CDYL2, PACC1, NUP62, TUBB3, FOXK2, TGFBI, ATG9B, ZFYVE28, SLC45A1, SYNPO2, WHRN, ARL16, PTEN, JMJD7, EGFL7, FAM227B, RHOB, KLK15, EPHA2, CES2, FANCA, LRP4, PFDN1, ANKS3, SORT1, MICALL1, LRRC75A, ZNF709, NPAS2, ZBTB7B, MICOS13, ARNT2, GTPBP4, GYPC, HEG1, VAC14, PSMA5, KLHL25, DCHS1, EVL, DIPK1B, FAM193B, SFXN5, SLC17A9, DNAJB6, TXNDC5, D2HGDH, UCP2, NEK6, QRICH1, TWIST2, TULP3, DNTTIP2, BAG5, IMP4, GPR27, GNA12, MRM3, ATP6V1C2, TRIP13, MEGF6, ZNF473, CHMP4C, RPTOR, DNAH17, DOCK6, SYT13, VGLL4, SF3B3, MICU1, CARHSP1, PPP2R5C, AKNA, RBM19, UBAC1, KCNS3, SCPEP1, ESRRA, PSMG4, P4HA2, UBE4B, IL17RD, CMSS1, FLYWCH1, ARHGAP22, PCED1A, FLI1, TSPAN2, DRG2, PMVK, AGAP1, ZNF649, TGFBR2, HES1, FNIP2, DFFB, TCERG1L, EXOC3, ODAD1, CSTPP1, NEIL1, CAMK2G, SERAC1, CTSB, SLC37A3, FAM167A, LRRC27, PSMD12, CDC6, SPATS2, PRPSAP1, CENPA, PLA2G4B, PIMREG, FAM131B, BTC, KDELR3, GUK1, STMN3, SPC24, RDH14, KDM7A, CFAP20DC, H2BC26, H6PD, TSPYL5, ZNF77, BCCIP, KNDC1, LXN, ZDHHC7, VRK3, GLTP, ACTR1A, ARHGAP42, RHOA, SNU13

Column: 41598_2018_33779_MOESM2_ESM.xlsx-Table_S6-Table_S6_Differential_genes_detected_by_RNA-seq_and_ATAC-seq_atacseq_rnaseq_overlapped_codinggene_info_0_05_tsv
Caption: Supplementary Tables S1-S7
Genes (367): F3, SPECC1, SPTLC3, RPS19, MITF, RAD51, GUCY1A1, NDUFB9, KCNH1, NFATC2, C4BPA, CCDC25, TENM3, CTNNB1, BDNF, KCNS3, CCN2, SCUBE2, FZD10, TOM1L1, MYO6, CALU, MRPS10, RBBP8, GRIA2, ROR2, GDF10, TXNDC5, SLC9D1, MAF, MICAL2, CDYL2, DAAM2, DEGS1, FBLN7, MOK, SLC43A3, LRIG1, AMPD3, SERPINA3, COL9A3, HES6, LZTS1, ST6GALNAC5, HUNK, TSC22D1, HAPSTR1, RHPN2, GDF7, LRP5, FGD6, TBX4, CHRDL2, MPPED2, GGT7, RNF150, CSAD, USP2, IL11, ITIH5, CDC42EP3, PDE4D, CCND1, CCNDBP1, AGPS, TSEN15, ARHGAP44, RNF167, NGF, CRTC3, GASK1A, MYH14, EEPD1, YWHAZ, VPS53, COMMD2, LAMA1, RRM2, TNS3, BMPR1B, PEG3, SOX11, ZNF273, NT5E, MFSD11, GMDS, STK32A, ZNF740, UROD, ZMIZ1, ARHGEF4, HOXD8, KCNIP3, DHX32, COL18A1, ROR1, CMTM4, P4HA3, NTRK3, AP2S1, NOCT, CREB1, EBF3, SLC24A3, GRAMD1A, ZIC1, S100B, ATP5PD, LEMD2, H6PD, INHBA, FBRSL1, TBL1X, HDDC2, RARRES2, FOXF1, ZNF662, ZNF107, NUDCD1, EMP2, ZNF648, CITED4, PRR29, GSTO2, RASL11B, EGR2, VRK3, IGFBP7, RNF139, UBAP1L, C4orf46, IFT122, VWC2, ST6GAL2, LIMCH1, DKK3, FGF9, FDX1, ADAMTS6, UBAC2, RTKN2, TUBA1A, DCUN1D3, CYP27B1, PSMD6, DNAJC22, YEATS4, BCAR3, TTC28, SLC7A2, PTPRS, MFHAS1, KRABD1, DENND2D, BRD4, DYSF, TRANK1, POMGNT2, SSR1, TEX30, CHRD, TMEM37, GLYATL2, C2orf69, WNT5B, HAAO, DYNC1I1, SLC15A4, ZIC4, SLC44A1, SMIM5, PAK1IP1, MARK2, MINDY1, RIT1, PIK3R1, ST3GAL6, AAAS, RTN4RL1, SGK1, RPS3A, RFLNA, DUSP4, AIDA, SEC11C, MERTK, CAMTA2, ERG, SGPL1, PLEKHA6, ATP13A2, TMEM59L, SEMA5A, ETS1, VIT, PPHLN1, FGFR2, PODXL, FBLN2, UBL3, AKAP8L, NKX3-2, ADO, OBSCN, RTL5, LRRC8B, WASHC5, SERPINE2, NFIA, ARFGAP3, RPS8, POM121C, CFDP1, RAD51AP2, ACCS, BOC, CCDC91, MTSS1, CSDC2, TATDN3, IAH1, CRYL1, PSMD1, CCNYL1, BEGAIN, SNRNP25, NALCN, NOA1, TATDN1, IL17RB, ITPR1, SEMA6C, CENPK, PHF10, ADPRHL1, CCDC85A, PAX1, TSPYL5, CAAP1, EML1, PRUNE1, NRIP3, ECH1, PREX1, PLCG1, CLDN23, EPB41L1, HAT1, WWP2, HMGA2, REEP3, PODXL2, SH3BP5, MUC20, PRDM1, SH3RF2, DIRAS1, RDH14, PMAIP1, PIGN, NAE1, CATSPERT, COL8A1, DSG2, TEN1, ELK4, HOXB2, PRDM11, OSBPL3, C12orf60, MAOB, CHDH, ANXA4, FNIP2, SOCS5, ADAMTS14, SPATA6, GPC4, GPR176, NEDD9, CNOT7, ABHD2, C1orf56, ADTRP, POU2AF3, ZNF516, SETBP1, THBS1, MAP3K2, LGALS3, MTSS2, BAALC, CUL4A, SLC2A5, RAD51AP1, HSD3B7, SLC38A5, ZNF775, WNT5A, SPRED2, RAB36, FAM177B, NCOA6, TMEM14B, EHD3, WNT9A, MAP1B, YKT6, MYORG, MYO5A, TBPL1, UBLCP1, ARPP19, ALS2CL, DLX4, FHL2, ZNF592, DCC, CRLF1, GRIN2C, SLC35B1, MED13, MYO1B, ODC1, MSX2, TRIM36, ARSI, LRP11, FSTL3, AKAP11, TMEM8B, DLGAP1, SCN4A, NPR3, GALNT13, SIDT2, ETV4, ADCY3, SAXO4, ASAP2, LRRC8C, LRRC1, PLEKHG3, RHOBTB3, RORA, TGFBI, NFIL3, ARMC10, TARS1, C6orf132, SDC3, SERTAD4, ARHGAP29, ATP5F1A, RNF152, SLC2A12, SLC43A1, WNK2, STMP1, FXYD3, ZDHHC2, TRAF1, PTGES, FAM78B, SEC22A, NPAS2, ITGA4

Column: 41598_2018_33779_MOESM2_ESM.xlsx-Table_S6-Unnamed_1
Caption: Supplementary Tables S1-S7
Genes (364): ERG, MAP1B, MAP3K2, MFSD11, ZMIZ1, MSX2, ETS1, TATDN3, TUBA1A, KCNIP3, THBS1, SDC3, ZNF592, DEGS1, NEDD9, DAAM2, RAB36, SIDT2, SLC35B1, CITED4, YEATS4, POU2AF3, TMEM37, BCAR3, IGFBP7, ATP5F1A, EEPD1, H6PD, CCNYL1, C2orf69, C4BPA, ITGA4, HOXD8, FBLN2, SNRNP25, CAMTA2, AIDA, ADAMTS6, CDYL2, FNIP2, CREB1, SERPINA3, NALCN, OBSCN, C6orf132, ZIC1, VIT, TEN1, IL11, F3, WNT9A, ARHGAP29, WASHC5, GRIN2C, VRK3, FZD10, HAT1, SPRED2, HAPSTR1, DLGAP1, GLYATL2, UBAC2, PREX1, PIK3R1, PLEKHA6, EMP2, NAE1, GDF7, BEGAIN, SLC9D1, BDNF, COMMD2, PODXL, ZDHHC2, EBF3, CRYL1, NGF, RBBP8, CCNDBP1, GPR176, ACCS, P4HA3, RASL11B, TATDN1, TMEM14B, DENND2D, ST3GAL6, ITPR1, LRIG1, KCNH1, UROD, HUNK, MAF, HSD3B7, CDC42EP3, RPS8, UBAP1L, GSTO2, PODXL2, CCN2, MYORG, ARFGAP3, C4orf46, PLCG1, ZNF662, MED13, ETV4, NFIA, COL18A1, SEC22A, TMEM59L, CHRD, YKT6, INHBA, FGF9, SOCS5, USP2, FXYD3, HMGA2, GRIA2, PDE4D, RTKN2, RNF167, WNK2, SAXO4, RDH14, SGK1, ALS2CL, NUDCD1, SLC7A2, CRTC3, PRUNE1, TXNDC5, STK32A, TTC28, PEG3, CENPK, MAOB, RHOBTB3, TSEN15, ADCY3, ECH1, ARPP19, FBRSL1, HDDC2, SETBP1, CNOT7, LRRC8C, NDUFB9, EML1, TRAF1, ODC1, BOC, SCUBE2, SLC43A1, SEC11C, TBL1X, RAD51AP1, LRRC8B, UBL3, FSTL3, FHL2, LZTS1, SERPINE2, ST6GAL2, NFATC2, IFT122, MUC20, CMTM4, CHRDL2, PRDM1, NPAS2, SERTAD4, NCOA6, ZNF273, SCN4A, RAD51AP2, GMDS, SPECC1, ROR2, FBLN7, ARHGEF4, GUCY1A1, AAAS, CLDN23, CAAP1, SLC2A12, DYSF, SLC2A5, DHX32, POMGNT2, SH3BP5, ZNF516, RNF139, PPHLN1, SMIM5, VPS53, BRD4, HOXB2, MINDY1, DCUN1D3, TSPYL5, CUL4A, S100B, WNT5B, TARS1, ATP5PD, MOK, UBLCP1, FOXF1, ANXA4, CCDC91, FGD6, GALNT13, DUSP4, RIT1, NT5E, CTNNB1, SEMA6C, PAX1, TGFBI, PTGES, PSMD6, NRIP3, TOM1L1, TSC22D1, MICAL2, MYH14, IAH1, ARSI, MYO1B, PAK1IP1, MTSS1, AKAP11, WNT5A, PIGN, FGFR2, SLC24A3, CYP27B1, DCC, SEMA5A, AP2S1, GASK1A, ADAMTS14, LRP5, RPS3A, AMPD3, SH3RF2, DKK3, AKAP8L, TNS3, RAD51, MPPED2, TRIM36, PSMD1, ZNF107, MYO6, NPR3, NOA1, RTL5, DNAJC22, GVQW3, SLC15A4, CCND1, MYO5A, ZNF775, FDX1, SLC43A3, NOCT, GRAMD1A, VWC2, CCDC25, RRM2, AGPS, MERTK, SOX11, HAAO, SLC38A5, LRRC1, ABHD2, TBPL1, RNF152, CSAD, ASAP2, PHF10, CALU, REEP3, MARK2, TRANK1, ROR1, LGALS3, ZNF740, CRLF1, TENM3, CSDC2, MTSS2, MITF, RHPN2, LRP11, SSR1, LAMA1, COL9A3, HES6, SGPL1, CCDC85A, PMAIP1, EGR2, SLC44A1, PLEKHG3, CFDP1, RPS19, BMPR1B, ZNF648, RTN4RL1, BAALC, NFIL3, MRPS10, KCNS3, ITIH5, PRR29, ADO, TMEM8B, WWP2, LIMCH1, CATSPERT, ADTRP, YWHAZ, C1orf56, FAM78B, NTRK3, GPC4, TBX4, EHD3, RARRES2, DYNC1I1, TEX30, C12orf60, MFHAS1, GGT7, STMP1, IL17RB, ELK4, ZIC4, OSBPL3, COL8A1, DIRAS1, FAM177B, SPATA6, DSG2, ST6GALNAC5, ATP13A2, ARMC10, SPTLC3, DLX4, PRDM11, CHDH, RORA, NKX3-2, EPB41L1, LEMD2, RNF150, PTPRS, ARHGAP44, ADPRHL1
